Paper: PMC12484725
Gene lists read by software from the paper's tables and supplementary files (Rummagene). Names were converted to human gene symbols, whatever the organism studied; row order is not kept.

Column: 41421_2025_826_MOESM1_ESM.pdf-12-Mitochondria
Genes (34): GLS FDPS HK2 STOM EFHD1 UQCRB IDH1 ACAT1 DBT LYPLA1 ATPAF1 RDH11 PTGES2 FKBP10 MTCH2 TMEM11 MRPL45 TXNRD1 TSFM ALDH9A1 ALDH5A1 NIPSNAP3A GSTK1 DTYMK PPA2 BCL2L13 NDUFS5 NNT ARL2 SCCPDH NUCB2 PPWD1 CCDC127 FH

Column: 41421_2025_826_MOESM1_ESM.pdf-12-Proteasome
Genes (6): PSMB5 PSMD4 PSMB1 PSMA4 PSMA3 PSME1

Column: 41421_2025_826_MOESM1_ESM.pdf-12-Mitochondria_1
Genes (34): CYCS GOT2 LETM1 ETFA EFHD1 GPI TPI1 NDUFAF4 ALDH2 ARL2 POLG NIPSNAP1 RAB35 ACO2 MDH1 ALDH18A1 ACAT1 LDHB CLPB LACTB2 NDUFS1 PRDX4 TMEM11 MTX1 HSD17B10 LONP1 PMPCA LYPLA1 PACSIN2 GRPEL1 PRDX6 ECHS1 UQCRC1 PUS1

Column: 41421_2025_826_MOESM1_ESM.pdf-12-Proteasome_1
Genes (28): PSMD13 PSMA3 PSME2 PSMA7 PSMA2 PSMB7 PSMA6 PSMB1 PSMA5 PSMD9 PSMA1 PSMC2 PSMB4 PSMD10 PSMC3 PSMC6 PSMD14 PSME3 PSMB6 PSMA4 PSMD6 PSMD8 PSMB2 PSMD12 PSME1 PSMB5 PSMF1 PSMB3

Column: 41421_2025_826_MOESM1_ESM.pdf-12-Mitochondria_2
Genes (34): DTYMK P4HB COX4I1 GLUD1 PAICS OAT GPI MTHFD1 GOT2 IDE SOD2 FH ACSL4 ACOT7 SOD1 ACAA1 NUDT19 ACO1 PDHB RPL35A PRDX2 RPIA HSPD1 NDUFV1 DLAT CYB5R3 HK1 NIPSNAP2 LDHB ATIC ALDH1B1 CS ACADVL MDH2

Column: 41421_2025_826_MOESM1_ESM.pdf-12-Proteasome_2
Genes (6): PSMD3 PSMB2 PSME3 PSMC2 PSMC5 PSMC4

Column: 41421_2025_826_MOESM1_ESM.pdf-12-Mitochondria_3
Genes (34): AKR7A2 ACO1 NDUFS8 GTPBP3 PNPT1 CRLS1 NDUFS2 ADCK2 ACLY FASN ENDOG SAMM50 MTHFD2 TIMM17A OXA1L MDH1 LDHB SLC25A44 METTL5 PI4KA MFN2 ATAD1 ECHS1 MTHFD1 DGUOK PUSL1 NDUFS1 PDHA1 RPL10A DNA2 PMPCA MTCH1 ISOC2 SDHB

Column: 41421_2025_826_MOESM1_ESM.pdf-12-Proteasome_3
Genes (14): PSMC2 PSMA1 PSMD14 PSMD1 PSMC5 PSMB3 PSMD6 PSMB1 PSMC1 PSMD8 PSMD12 PSMB7 PSMC6 PSMA5
